Paper: PMC6885849
Source: Rummagene, which extracts columns of genes from supplementary tables. Genes are given as human symbols even where the study used another organism, and not in the table's order.

Column: SCI2019-2382534.nxml--Gene_name
Caption: (-1.34), PARP14 (-2.44), PARP12 (-2.54), and PARP9 (-2.76) were downregulated in the D-MG group (**Table 4**)  Gene expression of poly (ADP-ribose) polymerase (PARP) family proteinsPARP6PARP3PARP2PARP11PARP15PARP8PARP1PARP10PARP16PARP4PARP14PARP12PARP9
Genes (13): PARP1, PARP10, PARP11, PARP12, PARP14, PARP15, PARP16, PARP2, PARP3, PARP4, PARP6, PARP8, PARP9

Column: 2382534.f1.docx-0-Gene
Caption: Supplementary Table S1: primer sequence for target genes, Supplementary Table S2: genes related to ATP synthesis and mitochondrial complexes I, III, and IV. Supplementary Table S3: genes related to the NF-κB pathway. Supplementary Table S4: AMPK pathway and PDL1/PD1 pathway. Supplementary Figure S1: microglial differentiation using additional human iPSC line: Ep-iPSC. Supplementary Figure S2: regulation of central metabolism in D-MG. Supplementary Figure S3: log2 gene expression levels of D-MG/MG ratios for ECM-related genes  Click here for additional data file
Genes (6): HIF1A, HK2, MAPK1, MAPK3, PDK1, PIK3CA
